Paper: PMC10260996
Source: Rummagene, which extracts columns of genes from supplementary tables. Genes are given as human symbols even where the study used another organism, and not in the table's order.

Column: 41598_2023_Article_36684.nxml--Gene_name; 41598_2023_Article_36684.pdf-3-Gene_name
Caption: from the reverse transcription reaction, together with forward and reverse specific primers (see Table **2**)  RT-qPCR primer sequencesPIRLUMTHY-1JARID1BE2F1c-MYCACTBGAPDHRPS15
Genes (7): GAPDH, LUM, ACTB, KDM5B, PIR, E2F1, RPS15
